Paper: PMC7198750
Gene lists read by software from the paper's tables and supplementary files (Rummagene). Names were converted to human gene symbols, whatever the organism studied; row order is not kept.

Column: fimmu-11-00615.nxml--Factors
Caption: potentially up- or down-regulate expression of cGAS/cGAMP/STING in pre-translational or post-translational stages (Tables 1, **2**)  Factors inhibiting cGAS-STING pathwayTRIM29TRIM30αRNF5USP13Senp2Cia-cGASOASLAKT1RECONSTIM1Nitro-fatty acidsNLRC3PPM1APTPN1/2NLRX1SOX2miRNA25/93Nrf2KDM5ENPP1
Genes (12): STIM1, TRIM29, OASL, ENPP1, PPM1A, NLRX1, AKT1, USP13, RNF5, NLRC3, SOX2, RECQL
